Source: Rummagene, which extracts columns of genes from supplementary tables. Genes are given as human symbols even where the study used another organism, and not in the table's order.

Genes (5): ATP5PF, F10, F3, F8, F9
Column: 40199_2018_Article_211.nxml--Formulation_code
Caption: Tables **2**  The mean volume diameter of vesicles in 2 formulations (F8 & F10) at different time intervals after preparation and storage at 4–8 °C and the mean of volume diameter of vesicles in 3 formulations (F3, F6, F9) at different time and temperature intervals after preparation48 hF3F6F8F9F10Empty niosome ST60-(S:25, T:25, Chol:50)

Paper: PMC6154482
